Gene lists read by software from the paper's tables and supplementary files (Rummagene). Names were converted to human gene symbols, whatever the organism studied; row order is not kept.

Genes (7): SPATA31A7 TOP2A SKIC2 NPRL3 PWP1 SCARF2 POLR2A
Column: v1.xml-Table_3-Protein

Genes (6): SLX9 GCN1 SKIC2 POLR2E POLR2A UTP15
Column: v1.xml-Table_5-Protein

Paper: PMC3805108
